Paper: PMC4535684
Source: Rummagene, which extracts columns of genes from supplementary tables. Genes are given as human symbols even where the study used another organism, and not in the table's order.

Column: 13039_2015_159_MOESM8_ESM.xlsx-Additional_file_8_Table_S2-Overlapped_genes
Genes (6): CACNA1B ACR ADORA2B SNRPN RGS7 HERC2
